Paper: PMC11866436
Source: Rummagene, which extracts columns of genes from supplementary tables. Genes are given as human symbols even where the study used another organism, and not in the table's order.

Column: mmc2.csv--Assay
Genes (1450): A1BG AAMDC ABCA2 ABO ABRAXAS2 ACADM ACADSB ACE ACHE ACOT13 ACP1 ACRBP ACRV1 ACSL1 ACTN2 ACY3 ACYP1 ADAM12 ADAM9 ADAMTS1 ADAMTS4 ADAMTSL2 ADAMTSL4 ADAMTSL5 ADD1 ADGRD1 ADGRE1 ADGRF5 ADGRV1 ADH1B ADIPOQ ADRA2A AFAP1 AFM AGBL2 AGT AHNAK AHNAK2 AHSA1 AHSG AIDA AIF1L AK2 AKAP12 AKR1B10 AKR7L AKT2 ALDH2 ALDH5A1 ALMS1 ALPI AMDHD2 AMIGO1 AMOT AMOTL2 AMPD3 ANK2 ANKMY2 ANKRA2 ANXA1 ANXA2 AP1G2 AP2B1 AP3B1 AP3S2 APCS APOA1 APOA2 APOA4 APOB APOBR APOC1 APOD APOE APOF APOL1 APPL2 ARAF ARB2A ARF6 ARFIP1 ARG2 ARHGAP30 ARHGAP45 ARHGAP5 ARHGEF1 ARHGEF10 ARHGEF5 ARID3A ARL13B ARL2BP ARMCX2 ART5 ASAH1 ASGR2 ASPN ASPSCR1 ASRGL1 ASS1 ATF4 ATG16L1 ATP1B1 ATP1B2 ATP1B3 ATP1B4 ATP2B4 ATP5F1D ATP6V1G1 ATP6V1G2 ATRAID ATRN ATXN2 ATXN2L ATXN3 AZI2 B2M B3GAT3 B3GNT7 BABAM1 BACC1 BAG4 BATF BCAT1 BCAT2 BCHE BCL2 BCL2L1 BCL2L15 BCL7A BCL7B BDNF BECN1 BEX3 BGLAP BHLHE40 BHMT2 BLNK BLOC1S2 BLOC1S3 BMAL1 BMP10 BMPER BNIP2 BNIP3L BOLA1 BPIFA2 BPIFB2 BRAP BRD1 BRD2 BRD3 BRDT BRME1 BRSK2 BSND BTD BTLA BTN1A1 C1GALT1C1 C1QBP C1QL2 C1QTNF5 C1QTNF6 C1QTNF9 C1R C1RL C1S C1orf116 C1orf56 C2orf69 C3 C5 C6orf58 C7 C8B C9 C9orf40 CA7 CA8 CABP2 CACNA1C CACNA1H CACNB1 CACNB3 CACYBP CADPS CALCB CALCOCO2 CALY CAMLG CAMSAP1 CAPN3 CAPS CASC3 CASP4 CASP7 CASP9 CASQ2 CAT CBLN1 CBS CBX2 CCAR2 CCDC134 CCDC28A CCDC50 CCER2 CCND2 CCNE1 CD101 CD164L2 CD2 CD226 CD248 CD300A CD36 CD3D CD3E CD3G CD5L CD7 CD72 CD80 CD82 CD86 CDA CDAN1 CDC123 CDC25A CDC26 CDC42BPB CDH22 CDH23 CDH4 CDK1 CDK5RAP3 CDKL5 CEACAM16 CEACAM18 CEACAM19 CEACAM20 CEACAM6 CEBPA CELA2A CELSR2 CEMIP2 CEND1 CENPF CEP112 CEP152 CEP170 CEP290 CEP350 CETN3 CFB CFD CFH CFHR2 CFHR4 CFHR5 CFI CFP CGN CHAD CHCHD10 CHCHD6 CHGA CHLSN CHM CHMP6 CHP1 CHRM1 CILP CIMIP4 CINP CIRBP CIT CKB CLASP1 CLEC12A CLEC2L CLEC3B CLEC4M CLGN CLIC5 CLINT1 CLNS1A CLSTN3 CLU CMC1 CMIP CNGB3 CNP CNTF CNTNAP4 COCH COL15A1 COL24A1 COL28A1 COL2A1 COL3A1 COL4A4 COL5A1 COL9A2 COMMD1 COMMD9 COPB2 COQ7 CORO6 COX6B1 CPA4 CPAP CPB2 CPLX2 CPOX CPQ CPTP CPXM2 CR1 CREB3 CREBZF CRELD1 CRISP3 CRTAP CRYBB1 CRYBB2 CRYGD CRYM CRYZL1 CSDE1 CSF1R CSF2 CSF2RB CSF3R CSH1 CSNK1D CSNK2A1 CSPG4 CSPG5 CSRP3 CST1 CTBS CTHRC1 CTLA4 CTNNA1 CTRL CTSE CUZD1 CWC15 CYB5A CYB5R2 CYP24A1 CYTH3 CYTL1 DAAM1 DAND5 DAPK2 DBH DBN1 DCC DCDC2C DCLRE1C DCTD DCUN1D1 DCUN1D2 DDA1 DDHD2 DDI2 DDT DDX1 DDX25 DDX39A DDX4 DDX53 DEFB116 DEFB118 DENND2B DENR DGCR6 DGKA DHODH DHPS DHRS4L2 DIPK1C DIPK2B DLG4 DLGAP5 DLL4 DMD DMP1 DNAJA1 DNAJA4 DNAJB14 DNAJB2 DNAJB6 DNAJC21 DNAJC6 DNAJC9 DNLZ DNM1 DNM3 DNPEP DOC2B DOCK9 DOK1 DRC8 DSCAM DTD1 DTNB DTX2 DTYMK DUSP29 DUT DXO DYNC1H1 DYNLT1 DYNLT3 ECHDC3 ECHS1 ECI2 ECM1 ECSCR EDDM3B EDEM2 EDF1 EDN1 EDNRB EEF1D EFCAB14 EFHD1 EFNB2 EGFLAM EHBP1 EHD3 EIF1AX EIF2AK2 EIF2AK3 EIF2S2 EIF4E EIF4G3 EIF5 ELAC1 ELAVL4 ELN ELOB ENDOU ENO3 ENOPH1 ENOX2 ENPEP ENPP6 ENSA ENTR1 EP300 EPB41L5 EPGN EPHA4 EPN1 EPPK1 ERC2 ERCC1 ERI1 ERMAP ERN1 ERP29 ERVV-1 ESPL1 ESR1 ESYT2 EVI2B EVI5 EVPL EXOSC10 EXTL1 F10 F11 F12 F13B F2 FABP3 FAM13A FAM171A2 FAM171B FAM20A FAM3D FARSA FBLN2 FBN2 FCAMR FCER1A FCN1 FDX1 FDX2 FGA FGD3 FGF12 FGF16 FGF20 FGF3 FGF6 FGF7 FGF9 FGFBP2 FGFBP3 FGFR4 FGL1 FH FHIP2A FKBP14 FKBPL FN1 FNDC1 FNTA FOLH1 FOS FOXJ3 FRMD4B FRMD7 FSHB FSTL1 FTCD FUOM FUT1 FZD10 FZD8 GABARAP GABARAPL1 GABRA4 GAD1 GAD2 GADD45B GADD45GIP1 GAGE2A GALNT5 GAMT GAPDH GART GAS2 GASK1A GAST GATA3 GATD3 GBA1 GBP1 GBP6 GC GCC1 GCHFR GCLM GET3 GFRAL GGACT GGCT GHR GID8 GIGYF2 GIMAP7 GIMAP8 GIP GIPC2 GIPC3 GIPR GIT1 GJA8 GLA GLI2 GLIPR1 GLP1R GLRX5 GLYR1 GM2A GMFG GMPR2 GNAS GNGT1 GNPDA1 GNPDA2 GOLGA3 GORASP2 GOT1 GP1BB GP5 GPD1 GPHA2 GPI GPIHBP1 GPR101 GPR158 GPR15LG GPRC5C GRHPR GRIK2 GRIN2B GRP GRSF1 GSN GSR GSTM4 GSTT2B GTF2IRD1 GTPBP2 GUCY2C GUK1 H2AP HADH HBZ HDAC8 HDAC9 HDDC2 HDGFL2 HEG1 HEPACAM2 HEPH HGFAC HHEX HIF1A HIP1 HIP1R HJV HLA-A HMCN2 HMGCL HMGCS1 HMMR HNF1A HNRNPUL1 HPSE HRAS HRC HRG HS1BP3 HS6ST2 HSBP1 HSD17B14 HSD17B3 HSDL2 HSPA2 HTR1A HTR1B ID4 IDO1 IFI30 IFIT1 IFIT3 IFNAR1 IFNL2 IFNW1 IFT20 IGBP1 IGDCC3 IGDCC4 IGF2BP3 IGFL4 IGHMBP2 IGLON5 IGSF21 IGSF9 IL12RB2 IL13RA2 IL20RB IL21R IL22 IL25 IL2RG IL3 IL31 IL31RA IL36A IL36G IL9 IMMT IMPACT IMPG1 INHBB INPP5D INPP5J INSL3 INSL4 INSL5 INSR ISM2 IST1 ITGA2 ITGAL ITGAX ITGBL1 ITIH1 ITIH4 ITIH5 ITPA ITPR1 ITPRIP IZUMO1 JAM3 JMJD1C JPT2 KAZN KCNC4 KCNH2 KCTD5 KDM3A KHDC3L KHK KIAA0319 KIAA1549 KIAA1549L KIAA2013 KIF1C KIF20B KIF22 KIR2DL2 KIR2DS4 KIR3DL2 KIRREL1 KLF4 KLHL41 KLK15 KLK3 KLK7 KLKB1 KLRC1 KLRF1 KLRK1 KNG1 KRT17 KRT6C KRT8 L3HYPDH LACRT LAMA1 LAMB1 LAMP1 LAMTOR5 LARP1 LATS1 LCAT LCN15 LCP1 LDLRAP1 LECT2 LELP1 LEO1 LETM1 LGALS3BP LILRA3 LILRA4 LILRA6 LIPF LMNB1 LMNB2 LMOD1 LMOD2 LONP1 LPA LPP LRCH4 LRFN2 LRG1 LRIG3 LRP2 LRP2BP LRRC37A2 LRRC38 LRRC59 LRRFIP1 LRTM1 LRTM2 LSM8 LTB LUZP2 LYPLA2 LYSMD3 LYVE1 LYZL2 LZTFL1 M6PR MAG MAGEA3 MAMDC2 MAMDC4 MAN1A2 MAN2B2 MANEAL MANSC4 MAP1LC3A MAP1LC3B2 MAP2 MAP2K1 MAPK13 MAPKAPK2 MAPRE3 MARS1 MBL2 MCEE MCEMP1 MCTS1 MDH1 MECR MED21 MEGF11 MELTF MEP1A MFAP3L MFAP4 MICALL2 MINDY1 MINK1 MKI67 MLLT1 MMP15 MMUT MN1 MNAT1 MOCS2 MORC3 MORF4L1 MORF4L2 MORN4 MPRIP MRC1 MRI1 MRPL24 MRPL28 MRPL52 MRPL58 MRPS16 MST1 MTDH MTHFD2 MTHFSD MTIF3 MTR MTSS1 MTSS2 MTUS1 MUC2 MUCL3 MXRA8 MYBPC1 MYBPC2 MYCBP2 MYDGF MYH4 MYH7B MYH9 MYL1 MYL11 MYL3 MYL4 MYL6B MYO6 MYOM1 MYOM2 MYOM3 NAA10 NAA80 NACC1 NAGA NAGK NAGPA NAP1L4 NAPRT NARS1 NCR3LG1 NDST1 NDUFA5 NDUFB7 NEB NECAP2 NECTIN1 NEDD4L NEDD9 NEK7 NENF NEO1 NEXN NFAT5 NFE2 NFIC NFKB1 NFKB2 NFU1 NFX1 NFYA NGFR NGRN NHERF1 NHERF2 NHLRC3 NIT1 NIT2 NLGN1 NLGN2 NME1 NMI NMRK2 NMT1 NOP56 NOS2 NOTCH2 NPC2 NPHS1 NPHS2 NPL NPR1 NPTX2 NRGN NRN1 NRXN3 NT5C NT5C1A NUBP1 NUDT10 NUDT15 NUDT16 NUMB NUP50 NXPE4 NXPH3 OCLN OFD1 OGA OGT OLFM4 OMP OPHN1 OPLAH ORM1 OSBPL2 OSTN OTOA OTUD6B OTUD7B OXCT1 PACS2 PAFAH1B3 PAFAH2 PAGR1 PAIP2B PALLD PALM PALM2AKAP2 PALM3 PARD3 PAXX PBK PBXIP1 PCARE PCBD1 PCBP2 PCDH12 PCDH7 PCDH9 PCDHB15 PCNA PCSK7 PCYT2 PDAP1 PDCL2 PDE1C PDE4D PDE5A PDIA2 PDIA3 PDIA4 PDIA5 PDLIM5 PDRG1 PDXDC1 PDZD2 PDZK1 PECR PENK PEPD PER3 PF4 PFDN4 PFDN6 PGA4 PGD PGLYRP2 PGLYRP4 PGM2 PGR PHACTR2 PHLDB1 PHLDB2 PHYKPL PI16 PIBF1 PIKFYVE PINLYP PITHD1 PKD1 PKD2 PKN3 PLB1 PLCB1 PLCB2 PLEKHO1 PLG PLSCR3 PLXDC2 PMCH PMM2 PMS1 PNLIP PNLIPRP1 PNMA1 PNMA2 POF1B POLR2A POMC PON1 POSTN PPBP PPIE PPIF PPL PPM1B PPM1F PPP1CC PPP1R12B PPP1R14A PPP1R14D PPP2R5A PPT1 PRAME PRAP1 PRC1 PRDX2 PRG2 PRG3 PRKAG3 PRKAR2A PRKD2 PRKG1 PRND PROCR PROS1 PRR4 PRR5 PRRT3 PRSS22 PRSS53 PRUNE2 PSAP PSAPL1 PSCA PSMC3 PSMD1 PSMD5 PSMG4 PSTPIP2 PTGES2 PTGR1 PTH PTP4A3 PTPN9 PTPRB PTPRC PTPRH PTPRK PTPRR PTPRZ1 PTRHD1 PTTG1 PXDNL PYDC1 PYY PZP QSOX1 RAB10 RAB11FIP3 RAB27B RAB2B RAB33A RAB39B RAB3GAP1 RAB44 RABEP1 RAC3 RAD51 RALB RALY RANBP1 RANBP2 RAP1A RAPGEF2 RASGRF1 RBFOX3 RBM17 RBM19 RBM25 RBP1 RBP7 RBPMS RBPMS2 RCC1 RECK REEP4 REG3G RELB REPS1 REST REXO2 RFC4 RGCC RGL2 RGS10 RICTOR RIDA RILPL2 RIPK4 RLN1 RLN2 RNASE1 RNASE10 RNASE4 RNASE6 RNASEH2A RNF149 RNF168 RNF31 RNF4 RNF43 RNF5 ROBO4 RPA2 RPE RPGR RPL14 RPS10 RRAS RRP15 RTKN2 RTN4IP1 RYR1 S100A13 S100A14 S100A3 S100G SAA4 SAFB2 SAG SAP18 SART1 SAT1 SAT2 SATB1 SAXO6 SBSN SCGB2A2 SCGB3A1 SCIN SCN2A SCN2B SCN3A SCN3B SCN4B SCPEP1 SCRG1 SCRIB SCT SDCCAG8 SDHB SDK2 SEC31A SEL1L SELENOP SELL SEMA3G SEMA6C SEPTIN3 SEPTIN7 SEPTIN8 SERPINA1 SERPINA3 SERPINA4 SERPINA5 SERPINA6 SERPINA7 SERPINC1 SERPIND1 SERPINE2 SERPINF1 SERPINF2 SERPING1 SERPINH1 SERPINI1 SERPINI2 SEZ6 SFRP4 SGSH SH3BGRL2 SH3BP1 SH3GL3 SH3GLB2 SHBG SHC1 SHD SHH SHISA5 SHPK SIGLEC8 SIL1 SIRT1 SKIC2 SLA2 SLC12A2 SLC13A1 SLC1A4 SLC28A1 SLC34A3 SLC44A4 SLC4A1 SLC51B SLIRP SLITRK1 SLK SLMAP SLURP1 SMAD2 SMAD3 SMC3 SMNDC1 SMPD3 SMPDL3B SMS SMTN SNAP25 SNAPIN SNCA SNED1 SNRPB2 SNU13 SNX15 SNX18 SNX2 SNX5 SOD3 SORBS1 SOWAHA SOX2 SOX9 SPAG1 SPART SPESP1 SPINK2 SPINK8 SPINT3 SPRED2 SPRING1 SPRR1B SPRR3 SPTBN2 SPTLC1 SRPX SSBP1 SSH3 SSNA1 ST13 ST8SIA1 STAB2 STAM STAT2 STAU1 STEAP4 STOML2 STX1B STX3 STX5 STX7 STXBP1 SUGP1 SUMF1 SUOX SUSD4 SUSD5 SV2A SWAP70 SYAP1 SYNGAP1 SYT1 SYTL4 TAB2 TADA3 TAGLN3 TALDO1 TAP1 TARM1 TARS1 TAX1BP1 TBCA TBR1 TCN1 TCOF1 TCP11 TCTN3 TDO2 TDP1 TEF TERF1 TET2 TEX101 TF TFAP2A TG TGFB2 TGFBR1 TGOLN2 THAP12 THRAP3 THSD1 THTPA TIGIT TIMM10 TIMM8A TIMP2 TIPE2 TJP3 TK1 TLR1 TLR2 TLR4 TMCO5A TMED1 TMED10 TMED4 TMED8 TMEM106A TMEM132A TMEM25 TMOD4 TMPRSS11B TMPRSS11D TNFAIP2 TNFRSF17 TNFSF8 TNFSF9 TNIP1 TNN TNPO1 TOM1L2 TOMM20 TOP1 TOP1MT TOP2B TOR1AIP1 TP53BP1 TP53I3 TP73 TPBGL TPD52L2 TPK1 TPM3 TPPP2 TPR TPRKB TPSD1 TPSG1 TRAF3 TRAF3IP2 TRDMT1 TREH TREML1 TRIM24 TRIM25 TRIM26 TRIM40 TRIM58 TRPV3 TSC1 TSC22D1 TSNAX TSPAN15 TSPAN7 TSPAN8 TSPYL1 TTF2 TTN TTR TUBB3 TWF2 TXK TXN TXNDC9 TXNL1 TYRP1 UBE2B UBE2L6 UBE2Z UBQLN3 UBXN1 UFD1 UGDH UHRF2 UNC5D UNC79 UNG UPB1 UPK3A UPK3BL1 UROD UROS USP25 USP28 USP47 VAMP8 VASP VAV3 VCPKMT VEGFB VGF VIPR1 VIT VNN1 VPS28 VPS4B VSIG10 VSIG10L VSIG2 VSNL1 VSTM2B VTI1A VWA5A VWC2L WASHC3 WASL WDR46 WFDC1 XIAP YAP1 YARS1 YJU2 YOD1 YWHAQ YY1 ZBP1 ZCCHC8 ZFYVE19 ZHX2 ZNF174 ZNF75D ZNF830 ZNRD2 ZNRF4 ZP3 ZP4 ZPR1
